Paper: PMC11035579
Source: Rummagene, which extracts columns of genes from supplementary tables. Genes are given as human symbols even where the study used another organism, and not in the table's order.

Column: 42003_2024_6174_MOESM11_ESM.xlsx-Sheet1-marker
Genes (16): CD38, CTLA4, GZMA, GZMK, HAVCR2, MKI67, NFATC1, NR4A1, NR4A2, NR4A3, PDCD1, PRDM1, TCF7, TIGIT, TOX, TOX2

Column: 42003_2024_6174_MOESM13_ESM.xlsx-Sheet1-Unnamed_2
Genes (23): BATF, CCL4, CCR7, CD38, CD3E, CD4, CTLA4, GZMA, GZMB, GZMH, GZMK, GZMM, HNF1A, LEF1, NR4A1, NR4A2, NR4A3, SELL, TCF7, TIGIT, TOX, TOX2, ZEB2

Column: 42003_2024_6174_MOESM13_ESM.xlsx-Sheet1-Unnamed_3
Genes (28): BATF, CCL4, CCR7, CD38, CD3E, CD4, CTLA4, GZMA, GZMB, GZMH, GZMK, GZMM, HAVCR2, LAG3, LEF1, MKI67, NFATC1, NR4A1, NR4A2, NR4A3, PDCD1, PRDM1, SELL, TCF7, TIGIT, TOX, TOX2, ZEB2

Column: 42003_2024_6174_MOESM13_ESM.xlsx-Sheet1-Unnamed_4
Genes (22): BATF, CD38, CD8A, CTLA4, GZMA, GZMH, GZMK, GZMM, HAVCR2, LAG3, MKI67, NFATC1, NR4A1, NR4A2, NR4A3, PDCD1, PRDM1, SELL, TCF7, TIGIT, TOX, TOX2

Column: 42003_2024_6174_MOESM13_ESM.xlsx-Sheet1-Unnamed_6
Genes (23): CCR7, CD38, CD3E, CD4, CTLA4, GZMA, GZMK, HAVCR2, JDP2, LEF1, MKI67, NFATC1, NR4A1, NR4A2, NR4A3, PDCD1, PRDM1, SELL, TCF7, TIGIT, TOX, TOX2, ZEB2
